Paper: PMC5340525 (part 2 of 2)
Source: Rummagene, which extracts columns of genes from supplementary tables. Genes are given as human symbols even where the study used another organism, and not in the table's order.

Column: elife-23670-fig5-data1.xlsx-DMRs_C-IVF_vs_Natur-IVF-Feature
Caption: DMRs with higher (↑) or lower (↓) methylation in each pair-wise comparison are indicated (**Figure 5—source data 1**)  All differentially methylated regions (DMRs) for each pair-wise comparison (C-IVF vs Natur-IVF, In vivo vs Natur-IVF, C-IVF vs In vivo).This data relates to Figure 5B.DOI: http://dx.doi.org/10.7554/eLife.23670.013
Genes (1060): TBC1D14, CLPB, ESYT2, NXN, SUFU, SCN4A, ROBO1, TSEN34, SMTNL2, APOA4, HMGXB3, DIP2B, CUL4A, PPP6R3, FBXO31, PLXNA3, ADK, ADAMTS20, MEST, ETV6, TXK, HSPBAP1, NUP43, PPP1R16A, ROR1, TRAT1, MYO10, SH3PXD2B, TCOF1, RAPGEF4, HIBADH, POU2F3, MACROH2A1, MYBPC1, INPP5D, TLE1, ANKRD16, NCALD, ETFB, EBF2, PPP6R2, CDH23, NPRL3, CHRDL2, MB21D2, TMEM185A, AUTS2, MAN1A2, KIF26B, PTPRT, MYT1L, NCLN, ELOVL2, ARMC3, NUMBL, BTAF1, TRAPPC9, TDRD10, PARD6G, MAPK8IP1, CACFD1, ABTB2, JAKMIP3, ANKRD55, TIMELESS, NCOA3, NFKBIZ, PRKCZ, PELI2, RCOR1, CACNA1A, ANOS1, TSPAN5, GK5, BRAF, CERS6, MGMT, GMPR, VPS53, NPAS1, ENOX1, FNIP1, AGO2, BMP6, LRGUK, HELQ, TRAM2, CDK8, FADD, LAMP3, TMEM165, SAP130, OSMR, CPNE4, TMEM131, SRM, ZNF25, RANBP9, CP, POFUT2, ANKRD27, ITPR2, ZNHIT6, COX15, AFDN, TBC1D1, RPS6KL1, NEU2, PAPOLA, DZIP3, SYNPO2, PLEKHA7, LRP5, DNMT3L, XRCC4, AHCYL2, COMMD10, NOSTRIN, ABCC1, LAMC3, CRIM1, FAAH, SORCS3, COPG2, SPATC1L, TCTN2, UST, ADARB2, ASIC5, PTPN13, ASH1L, MTIF2, GSK3B, PPP2R5D, EFCAB14, OTOA, XPC, KIF24, SLC37A2, PDPN, ZNF527, DPYSL4, RPS6KA2, CDH4, MRPL35, C19orf47, PSMD3, SLC13A4, RIC1, SERPINI1, SPOCK3, SLC22A4, CMTM6, FYB1, PGPEP1L, EPHB2, PODXL, PSME4, PCSK5, ARMC5, FLT3, CREB1, JAML, SBNO1, EPS15L1, HOGA1, SCN8A, RTF1, SLC45A4, EXOC2, OLFM1, AFF2, LIPC, FOXRED2, GRAP2, VPS26A, ADORA1, ADGRG6, RB1, NAP1L4, KCNK17, CACNA1E, SPON1, ITGB1BP1, ABR, CYP7B1, MAPK1, DBT, TRRAP, CEP70, TBCD, DPYD, COL4A6, LRP6, PIP4K2A, LGR6, LTF, KIF20B, DENND11, PEX5, UBE2D4, TAOK3, CDKL5, ENC1, USP2, AGPAT4, EPAS1, HS6ST3, CRAT, MAGI3, NEXN, BCAP31, PTGFRN, SMN1, DVL3, VEGFD, PRKAR2A, MAN2A1, ACOX3, CEP290, GLB1L, GNA12, EPHX2, DNAI2, PLXNA1, NEBL, DOCK7, FN1, PUS7, SNRNP70, DRC5, KSR2, POLI, ACTR5, RUVBL2, CHCHD3, CD8B, ESYT3, NDOR1, PTPN11, MAGT1, LHX4, PTCH1, ABLIM3, DEDD2, ABLIM2, CHST9, IKBKB, LRFN2, ZNF8, GRAMD1C, ANKRD11, APLF, EPHA8, THBS2, PDE10A, MAP3K15, CTDP1, BTBD9, THY1, GRIK2, CARM1, MCM9, MYL10, ETV1, SHROOM3, ARMCX6, ATG3, PDCD4, CDYL2, KLHDC7B, KCNK2, RALGPS1, RTN3, FHOD3, ING2, MCM4, BRCA1, CTIF, ARHGEF37, CORO1B, RNASET2, ENTREP1, FAM193A, CGN, DENND2B, CFAP57, CLCA2, TENM2, SLX9, GRHL2, KIF13B, FAM184B, CDYL, TUBA1A, CHEK1, RNF32, MED13, TASOR, NUDT5, GAB2, LCLAT1, DNM1, OR51V1, ADARB1, OFD1, FRAS1, UNC5B, RCSD1, LRTOMT, RAD54B, KLRG2, RBM42, SYN1, ADGRA2, SLC13A5, CAMSAP2, DENND4C, F10, PHACTR3, CABIN1, MYO5A, CORIN, PFKFB3, BICRA, HAUS7, JPH3, TAB1, OSBPL5, DUSP14, MSRA, SMPD3, GTF2E2, SLMAP, NPLOC4, SIDT1, HS3ST2, SSPN, LDB2, TESPA1, KLHDC4, CBY2, ANXA5, ADAM19, ZCCHC14, NUDCD3, LRPPRC, KNDC1, TAF4, LARGE1, CSNK1A1, NLRX1, DCAF1, DNAH10, AGAP1, VPS54, LRRC8A, ABCA4, MAPT, LRP8, CDKL2, ATP6V1C1, IGF2R, CDH6, ENOX2, ERBB4, MYO18B, RYR2, ZNF582, TEC, CAPN5, SCP2, TNFRSF19, FAM131C, TPCN1, GLP2R, DAAM1, GOLM1, USP4, UBASH3A, ARHGAP26, NUP107, EMILIN1, LRRIQ3, TOX3, ENO4, ARHGAP28, MOV10L1, SFT2D1, CIAO3, VTN, MGLL, SZRD1, RAPGEF6, CCDC120, GINS2, ITGB1, USP7, FLT1, FPGS, TRPM8, PCDH1, EFCC1, JAK1, TENM4, ALG14, ZNF618, GRB10, NEK6, KMT2E, NR2C2, DGAT2L6, ZNF205, PAN3, TRAPPC12, PALS1, FREM2, NAGA, COL7A1, VLDLR, UBAC2, ITGA8, WWC3, PSIP1, SNTB1, AMZ1, SH3KBP1, PTGER3, MICOS10, TRPV3, CMPK1, LMO1, PRR16, MMAA, RHOQ, SYT14, RUNX1, LUC7L, DKC1, MED27, CCDC152, IGF1R, COL13A1, SHOX, NT5DC3, RAB2A, HCFC1, TDRD9, OCLN, VCL, CLEC16A, ONECUT3, USP36, DHCR24, CYBB, DDR1, DUSP10, CENPP, RARB, VWA2, LIN54, EVPL, SMPDL3A, ARHGAP24, PRRT3, SLC12A8, ACTN4, AKAP9, MLLT3, NRIP3, PSEN1, NSUN7, RASA3, MEF2D, TBC1D22A, PATL1, LSAMP, GPRIN3, MMEL1, MIPEP, UNC80, MKRN1, HTT, ZFTRAF1, MAP3K1, ITGBL1, LAMB1, ZBTB48, LYLDT1, CUL5, AASS, SETD1A, ABCC9, ACP3, DDX11, DOP1B, FTCD, CCNK, RPSA, MCM3AP, USP8, GDPD1, BLVRA, KIF5B, DGKZ, CPPED1, NOL4, TECRL, TMEM65, IL17A, DBI, ANXA13, TPT1, PRICKLE2, CACNG4, POGZ, NCAM2, GPR63, ANKS6, DDX31, DPYS, SDK1, ADCY1, NMT2, INSIG1, NLRP4, FMNL2, CDH22, CEMIP, DST, DCAF12, HS2ST1, E2F1, AZGP1, SLC39A11, GAK, ARFGAP3, KIF1A, SCYL3, ARAP2, AMOT, ZNF197, LIN28B, COL19A1, DTNBP1, GRIK4, USO1, DCLK1, CEP120, CTNNA2, CHRNG, LCN2, PTGER2, TNS1, HNRNPM, RAB19, STK10, PRDM16, DHX8, IFT140, ADA, BNC2, SMYD3, URGCP, SPEM2, TGFBR3, KCNK13, RASA2, QTGAL, AKR1B1, CDC42BPA, RBM19, TMEM53, TMPRSS9, WRNIP1, AKNAD1, PSPC1, NR5A2, PIGB, GUCY2C, GIPC2, VIPR2, NNMT, TTC3, ACTL6B, MACROD1, ABAT, ESRRA, KIF16B, SNCAIP, E2F6, DRC3, USP28, DCP2, ARHGAP31, WFDC1, PRDM12, OSBPL9, AK7, PAX2, MAN2B1, CPD, LTA, NOTCH4, PRKAR1B, SDHAF2, MID1, RALYL, TAF3, SLC17A6, ODAD1, KIF22, PIK3CB, MLANA, VAT1L, PLPP4, NECTIN1, IL21R, SLC6A18, FSHR, RPL13A, EBF3, GPR137B, TGFBR1, TTLL1, TPCN2, IFT22, RELT, NFATC2, ITPR3, HSDL1, RBBP7, SLC35H1, CPE, MED14, CYB5R3, GMDS, NSMAF, UBE2G2, NLRP8, RBFA, PTPRN2, SLC38A6, DPEP1, B3GALT4, TXNDC11, PCNX3, SPATS2L, ITGA11, ZNF608, SERPING1, SCN5A, C2CD2, SUMO2, PLCB3, NTRK3, TRPM2, ACTA2, ASAP2, FAF2, NELFA, GLDN, TDRD3, TTC38, DNAJC25, GPATCH2, SND1, CRAMP1, CLCN4, MIGA2, BCR, SELPLG, PDZRN4, SLC39A3, DNAH11, CCL19, NSD3, NDUFS4, TSNAX, ELMO3, SRD5A1, SLC22A15, SLC2A11, TRIM40, SYT9, CRISPLD2, PRKG2, EYA2, SIM2, DMBT1, FNDC3B, GRIA4, DNMT1, MICU2, AGAP3, EIPR1, HERC3, PBX1, DISP3, AARS2, ACAN, OR1F1, SLC5A10, TSC22D2, ME3, PPP1R12B, TSPOAP1, ZER1, RGS12, PFKFB2, CCDC68, GRIK5, EEF2K, PRKCA, DENND3, VANGL2, MARCHF3, NFIB, SYNGAP1, FANK1, PBK, ZSCAN4, SLC22A23, RERE, CFAP74, XPO1, HDAC11, WDR4, SEC24B, MICU3, BBS7, TRIM3, PIGQ, ITPK1, EEF1D, STAT5B, C8G, ISM1, BLTP3B, NINL, OR10Q1, TRNP1, CPXM2, AMD1, CLASP2, CHD6, IL6, IGSF22, FBXO38, NEU3, LEMD2, FERMT3, AFAP1L1, TMEM239, STARD8, MLLT10, FHL2, PDGFRB, FGF13, TPO, CDH7, PPP2R5C, PTPN9, DCUN1D4, PICK1, COG6, STAT3, CLSTN2, OLFM3, BTNL9, PTGES, IDE, KCTD5, CHRD, XPNPEP1, LPIN1, SZT2, CDK5RAP2, ANK2, SOAT1, PCYT1A, IDO1, POMT2, UROC1, DMD, TRIM63, COPS8, AXIN1, DPY19L1, ADAMTS14, TECPR2, MICU1, PCLO, NUAK1, HPS5, HIVEP1, INPP4B, SEMA5A, CCNF, FCHO1, FUBP3, DBNDD1, SLC24A4, ZFYVE26, STPG1, FAF1, FAM91A1, BCL9L, KCTD20, KHDRBS3, PRDM8, FNDC3A, XKR9, RYR1, CCDC85A, MTM1, MUC19, DCTD, KCNE3, SNX3, SSUH2, ZRANB3, PIAS4, ASPM, CARD10, BAIAP2, MORC3, CEP295, ATP2C2, GTF2IRD1, ABI3, NUP155, RIC3, CCDC180, AGBL5, MTAP, SLC9D1, PCDHGC5, CNTFR, TRUB2, ZNF276, RNF157, GRIA2, JAZF1, NAA16, HIP1, CPT2, TBC1D16, RHBDL2, MYO18A, AFTPH, LRRC28, PDCD6IP, CASP10, VPS28, DTD1, CBFA2T2, FOXO4, ATP1A1, ST6GALNAC2, PHKA2, ASXL2, TMTC3, VAV2, LGI1, CDKAL1, ZNF217, HHAT, SLC7A1, ACY1, TALDO1, ADAMTS19, IRX4, PPP2R2B, KCNN1, NUAK2, EFEMP1, BIRC6, CCDC91, DSCAM, SNED1, DGKI, FARP1, PSMC3, FOXK2, VPS41, NHS, CDC42BPB, GABPB1, GRIA3, TUBA3C, SCNN1G, GCKR, SLX4, TCF7, SON, RBFOX1, RANGAP1, BAZ2A, GNAI3, RAP1GDS1, PPP1R12C, MYH7B, RPS6KA3, FBXL16, CDHR1, RALGDS, TCF3, TTC28, ADGRE1, WNK1, MAP2, ARMC2, ZKSCAN1, GFRAL, LARP4B, SLC25A34, OXCT1, SPPL2A, TUT4, KIF1B, MAN2B2, MTHFSD, GHR, ZNF707, KIAA1671, E2F8, SLC39A6, GLCE, MCF2L, SEC14L5, ATF6, WDR20, TMED8, BDP1, UBE3A, FGGY, RREB1, CBLB, SRBD1, MINDY3, NEURL4, EXOC1, EMC1, RUNDC3B, PRM2, FARS2, BCAS4, ZFAND2A, GRK4, CDK11A, WWC2, SHTN1, PTPRM, CDX4, PIGU, NR5A1, GAS7, PSMD2, SYNRG, MTHFD1L, CFAP47, LRRC14, FOXK1, SLAMF1, CCDC157, COL4A4, VPS13C, NAPB, MAST2, ATP8A1, TRAF3, XDH, ZC3H6, KIF25, ANXA6, CDK7, SRCAP, ANK3, WIPI2, ACACB, THRB, RLF, PCDH11X, KCNK12, N4BP2, DHDH, CHST11, KPTN, YEATS2, CENPF, GNA11, STAB1, TOMM20L, TNRC18, SNX17, CEP135, DAW1, PPM1E, FAM169A, SERGEF, KAZN, NARF, DERL1, ABRAXAS1, SHROOM2, GDI2, PLCG2, CUL1, WDR59, PDE8A, IRF9, UVRAG, IMMT, INSC, USP43, SORL1, VPS52, ZNF235, AMOTL1, PPP1R14D, IRF1, DLEC1, ADAMTS16, GAR1, SEC63, PRX, PEBP4, TBCEL, ENPEP, AFAP1L2, CTNNA1, SETX, RADIL, LNP1, IGFBP7, HIP1R, OCA2, FAM53B, PHF20L1, TTC7B, SETDB1, POPDC3, TRAP1, EDN3, PDIA5, RBFOX2, ANTXR2, CCDC93, KDM1A, ARAP1, STK24, CPSF7, NCR3, XPO4, ADGRB2, UNC93A, RHPN2, POLR3H, ARHGEF11

Column: elife-23670-fig5-data1.xlsx-DMRs_C-IVF_vs_In_vivo-Feature
Genes (1177): LGALS2, ZNF250, MRPS14, SLC45A4, MYPN, TCAIM, B3GALT5, MYSM1, SLC22A23, SNED1, ATP5PO, NCOR1, NPSR1, SLC37A2, HECA, VPS37C, TRRAP, RGMA, DTNB, HCCS, KDM3B, CAMK2D, STARD9, OSMR, ITPR2, TMEM187, SLC45A2, RALYL, CHN2, ADCY2, NLRP8, RAPGEF1, GPANK1, CAPN5, GRTP1, USP24, TNKS, MED12, PARP9, HEATR6, CCM2, ARID3A, FAM162A, PTPRN2, MTSS2, FBN2, HAUS7, ATOSA, IGFBP7, DOT1L, CNTFR, PPP2R5D, AKNAD1, ARAP1, CADPS2, TSPAN9, PKN3, NEK8, TSPAN1, AFDN, AURKB, HSD17B4, NMT2, NOL10, FPGS, PRDM16, EBF3, TMEM132B, LPIN1, SLIT2, CARMIL1, RNF38, FIGNL1, AFF2, PAFAH1B1, TMX1, CDH6, CALML6, EXOC2, CRYL1, TRIM68, DNAH11, RAB19, MX2, TPP2, NR2F6, LSAMP, MTMR1, BACH1, MAFF, EVPL, ZXDC, KIF26B, EFS, LSM14B, POLR2E, STX17, MARCHF8, PRICKLE2, SSPN, ALOX15, SZT2, XDH, DHX34, NUAK2, CDYL2, RGL1, DOK7, GPATCH2, SMC4, FGGY, EMC1, ASRGL1, FBXO38, PAX4, PHF14, NELFE, MFN2, TRPC6, PRR14, ASXL1, MAP3K15, SLC8A3, CARF, SNX12, DENND4B, CECR2, ZFP28, SHROOM3, FOXK1, FBXO5, UPK1B, PTPN5, ANKH, MARCHF3, KCNH7, RBFOX1, ADAMTS15, SEC61A1, CEPT1, CLCN1, IFT140, ASTN2, MSH2, RRP15, BMPR2, TIMP4, CINP, TGM2, CCNQ, PRSS35, ADAM23, MTHFD1L, SNRK, FNIP1, BMP5, SV2B, SLX9, PPP1R14D, CAPRIN1, FBH1, DSCAM, HGFAC, GUCY2C, BTBD9, PDCD6IP, ANKRD11, TAGAP, TMCC1, BNC2, RBBP7, NUBP1, ACER3, SYPL2, TTC27, OFD1, SNRNP48, GDF5, OAT, KIF24, ADAMTS14, PSMA7, RTN3, PYGO1, COPS7B, CD8B, RDX, AGK, PROC, GATA5, HAP1, JPH3, ACSL6, PPIL1, PLB1, CUL5, NAT10, ONECUT3, ZNF217, DAB1, WWP1, IL31RA, TTR, ACSS1, TCERG1, GRM1, HEATR1, LAP3, PER2, PCMTD1, CHD3, SAXO6, CPE, EDN3, GLG1, HSF1, GHDC, CD109, GLIPR1, SLC49A3, PKIG, ITPR3, RADIL, CDH23, SCFD2, ATXN7L1, PHKA2, PPP2R5C, RUBCN, SAP130, COL6A5, SLC24A1, PACSIN2, LGR4, VPS13D, UBL7, SLITRK2, COL7A1, MDGA1, ZMYND8, RAPGEF2, GOT1, NIBAN2, LIMK1, NUP214, ST6GALNAC2, ILF3, ANK3, STIM2, TAF1B, PAPOLA, MED16, SPTLC3, SLC4A2, FAM53B, ARMC2, TGS1, NARF, DGKI, ANKS1A, CHMP1A, LRRC8C, KIF22, GREB1L, RNF111, MAFK, CHST11, GANAB, ALKBH2, BRAT1, SMAD7, NUDT2, AIMP2, PDZK1, HAL, MMEL1, PPRC1, MSRB2, PADI2, DYNC2H1, KIF5B, MED8, LRRC20, DNAJC24, PSMG1, IFT27, CEP170B, BRD3, GABRR2, GRIA2, PNPLA1, SALL1, JAZF1, EXOSC7, FBLN5, F7, TRIM33, PLEKHA5, NSRP1, NAA40, PTPRB, NHSL1, MGAT4A, DDHD1, SCARB2, POGK, WDR35, XRCC2, DPT, B3GAT2, SLC24A4, NIPBL, COPB2, NCF4, MCMBP, KHDRBS3, CORO7, LARP7, SLITRK3, ADAMTS6, PHACTR3, SUCLG2, TRNAU1AP, ITGAV, NT5DC4, PREPL, RELCH, PGF, PIK3CA, MMD, ENO4, PDLIM5, ZNF608, ELMO2, ZFP3, GDAP1L1, TRPM3, ESRRB, RAB3GAP2, ITGBL1, SPCS2, FUBP3, BDKRB1, ADAMTS9, GABBR2, SLC22A7, CRLS1, PLCG2, ZNF18, ERN1, TENM2, NRXN2, MTHFSD, MRTFA, WRNIP1, HAUS6, LAMB1, CMTM6, AMOTL1, MED25, SP110, GALNT2, SCG3, ZBTB44, IFT22, BFSP2, MICOS10, ESF1, IAPP, KIF13B, ZEB1, USP53, CABIN1, NHS, NUDCD3, ACAN, JARID2, PPP1R12B, MEGF10, NOC4L, LMBRD1, FRK, ZNF8, PMFBP1, FAM185A, CD99L2, HADH, EPS8L3, SCN9A, SND1, NME4, SVIL, AKAP14, RNF130, NLRP13, ATXN7, HSH2D, WDR47, MSL3, MARCHF2, TACC3, KATNB1, STS, FAM135B, TRERF1, THRB, ADAMTS20, ARHGAP28, ITIH3, RPTOR, DAO, TFAP2D, PDE9A, DOCK9, MTM1, ATM, FOXO4, ODF2, REPS2, HEATR5B, PCGF3, ELAC2, LMNTD1, ADK, SYT1, GPC4, ADGRG6, SRP72, DNAI2, PDPN, KLHDC4, KYAT3, TANC2, CREB3L2, EXT1, ARHGEF11, HCFC1, NPLOC4, TENM4, SLC49A4, NR5A2, SLC1A3, ENOX1, FLNC, ATP6V0A4, XYLT1, NPRL3, PROM1, PRKCZ, BOD1L1, LDLRAD4, GK, PITPNC1, LRP8, FLT3, PUM1, IGF1R, SH3KBP1, CTNNA1, LRRC8A, PKD1, CADM4, DIAPH1, SERPINE3, PCLO, PLEKHM1, ZNF135, NOL4, ADCY3, CCDC102A, IGF2R, CPXM2, CDC73, PRR5L, CRIM1, SOAT1, TERF2IP, PAK5, MCM3AP, FBXO41, KLHDC3, NCAM2, LDOC1, PLAAT5, DENND3, PTPN21, HJURP, TMEM231, PIAS4, AMPH, UNC80, EEF1D, PTPN9, NOL6, UBTF, TMEM131, CSDC2, DUSP5, BDNF, ACVRL1, CUBN, SPNS3, DNM2, WDR59, RABEP1, EIF4E, ADARB1, MAP7D3, ZDHHC14, LHFPL2, CILK1, SLC9D1, ZNF282, GHR, FRS2, APLF, VPS41, EML3, C21orf91, JAML, PRDM14, CALM1, CBX7, RPGRIP1, DACH1, KLHL5, GOLGB1, VAT1L, SLC9A7, SYNJ1, LMTK1, GGT6, CCNY, NPEPL1, ELOVL2, ITIH2, SERAC1, TMEM53, AGAP1, SH3PXD2A, FCHSD2, CLCN4, HDAC4, ZNF395, RPL18, HS2ST1, MAOB, YARS1, ZFHX3, UVRAG, PRRT2, GAN, RNASEH1, EXD3, TFB1M, MED23, PTPRS, CDK11A, KCTD5, FARSB, ZNF133, WNT7B, AGPAT4, SEMA6A, ADAMTS16, UEVLD, HVCN1, CDK7, SLC9C2, SYN1, BMP15, C10orf67, PDGFA, SPPL3, ANKMY1, SEMA5A, PDGFD, CROCC, RAI14, ARMC5, ISCA1, TMSB4X, PPARA, B3GLCT, GSG1L, SLC9A6, ASXL2, SYBU, HARS1, TUBGCP6, NUP50, CNP, NT5DC1, PLXNC1, AFAP1L1, AMMECR1, IKZF3, NSMCE2, PTGS1, UNC13C, TLK2, MOV10L1, KIF1B, DIP2B, PDIK1L, WDR76, UBA1, LMO1, ATP11C, RALGPS1, PRKRIP1, RNF169, PROX1, EYA2, DPYS, ZMAT4, PICALM, COPS9, AASDHPPT, CXCL17, ZDHHC20, SHC4, ELOVL6, SCN5A, THOC2, TCF7L2, CD59, TSGA13, LPCAT1, IBTK, SULF2, SCN8A, HIBADH, PPP1R15B, NTNG1, PRMT8, ENOPH1, LGALS4, LNX2, FHOD3, CHST15, LRRC63, ADCY1, INPP5D, SLC15A1, SRPK3, TMEM125, VAV3, HTRA1, HMGXB3, MBTPS1, BAZ1B, CHST4, CBR3, DST, TRIM72, GATD1, MCM4, CFAP46, CHIT1, DPM1, TGFBR3, TMC1, ZNF787, LIPC, EBF1, MYO1E, PIAS1, USP12, ABCD3, FAT1, RANBP3L, SCUBE3, JMY, ANKFY1, GLP2R, ANTXR2, INPP4A, COL4A4, PHRF1, CIZ1, GPN1, E2F8, TMPRSS9, CACNA1E, MAP1S, PARN, MID1, AXIN1, GTF2IRD1, GSE1, GATA3, MYO16, NAGA, OTOGL, IGSF3, RDH11, CTHRC1, ARHGEF16, PLEKHG3, SLC44A5, PPA2, ALG14, SETX, ABCC9, FNDC3A, NLRP4, SLC35E2B, SMAD6, XRCC4, CYRIB, NUP133, DCX, DUSP7, CDH13, GEMIN8, WIPI2, CNGB1, GAD1, ZNF565, MORC2, MARK2, KIAA1958, ACTN4, TRPM2, STIM1, OCRL, MRPL42, CLPB, COL4A1, SIDT2, PDE8B, NELFCD, SLC22A8, NEGR1, KANSL1, CZIB, SUCLG1, ELAPOR1, CARS2, DEDD2, SH3D19, FLAD1, USP7, RC3H2, SYT14, MMP16, RIBC1, TDRD6, PGM1, RIN3, DMD, PREX2, SAMD5, TRAFD1, MEF2C, S100A11, NTRK1, EXOC7, C2CD2, INTS10, STAG1, PDZD4, ATP8B2, FLT1, BCAS1, GSS, PAPPA2, PPP1R7, MED15, SCUBE2, ARPC1A, ANGPT2, CDCP1, CLEC3B, ITPK1, SLC16A5, NRROS, SASH3, AUTS2, CBLN2, CUX1, RAD51B, CNIH3, ZNF394, TMCC3, TRAF2, POLR3H, VPS13A, PRDM15, PPARGC1B, NHERF1, ABCA4, FNDC1, GAS7, SORL1, MYH9, TBCD, ANOS1, GMDS, CCNK, CDH4, CAPSL, PPAT, FLVCR2, SFXN3, COL5A1, KALRN, PDZD2, NSF, CDS2, CSNK1D, ADGB, LIMCH1, GDPD5, RBP4, CDC42BPB, MUSK, COL19A1, TNFRSF19, SMYD3, MASP1, KIF21B, GABRB2, SARDH, SEC14L5, JMJD6, RREB1, FFAR4, HAUS5, FANK1, NFE2L3, MEIG1, FEN1, DDOST, PPIL4, SLC4A10, RRP12, EFCAB7, EIPR1, OXCT1, CNTROB, LARP4B, ARHGAP6, WDR62, ASAH2, ST6GALNAC1, STRBP, BMPR1B, EFEMP1, PHF2, VSTM2L, NF2, HAUS1, GLCCI1, GALNTL5, SRPX2, MPP1, DHPS, TBX15, CLIC2, IL17A, XPO7, CPD, STARD13, CFAP57, POLM, TBC1D2, VEGFD, CHMP6, DSP, JAG1, JAK1, DENND2B, PHEX, WDR4, TEX14, SRP9, ARHGEF38, MACROH2A1, ARHGEF10L, YIF1A, OTULIN, GLRX5, RGS12, MME, SMARCA2, USP6NL, NOS1, GRID1, MCRIP2, ZFP30, RBM10, DNAAF10, CYRIA, CRPPA, TTLL1, GCOM1, FAM184B, HOXB13, DCUN1D5, HES2, PCK2, PHTF1, CLMN, PHKB, ERI3, NFATC2, SCNN1G, RETREG1, ADGRB3, PCDHGC5, ADI1, ACLY, RASGRP3, PHC2, DTD1, RHBDF1, IRAG1, CMTM8, SNX31, ADAMTS2, FXYD2, KIAA0513, ARHGAP32, CDCA7, SLC25A12, MLH1, FAT3, CDK10, SLC15A2, STOX1, SCUBE1, DSCAML1, MROH7, PRKAG2, WDR64, RBM33, CREB1, EPS15L1, SAP30BP, ZIM2, PCID2, MMP2, MYO18A, METTL15, ZNF606, MON1B, MED27, GDI2, LCA5, RAB9A, NDUFA8, PPP1R36, IQSEC2, CRAMP1, EFCAB6, PIP4P2, MAP3K1, NT5C, NRP1, LRRC57, DYNC1LI1, GRIA4, HSP90B1, PRDM8, NMD3, KLRG2, PLXND1, SLC39A11, NXN, XKR9, ARHGAP12, MAPK1, TXNDC11, TTC12, MYO5A, PRRC2B, MACF1, CSGALNACT1, UBTD1, CLVS1, ZNF154, GNPTG, PRIM2, DEPDC1B, ACSF3, IFT81, OCLN, CREB3L1, TRMU, FAF1, UNKL, QTGAL, NNAT, TBC1D16, MST1, FMO5, HSD17B3, CUZD1, HERC3, FAM171A1, ZSWIM5, PPP1CB, TCEA1, ARAF, SPTAN1, EHD1, CREBRF, TET2, ARFGAP3, ZNF200, RHBDL2, NARS2, MLLT10, ZNF791, AP2A2, UROS, TMEM255A, RALGPS2, PMS1, HABP4, CSMD2, ACIN1, ZNF707, SMPD4, CHRNA10, TRARG1, BCOR, KLHL1, RYBP, CCDC88C, MYO18B, EPB41L1, FIBCD1, RNF32, TMEM167A, GNB1L, PDE5A, NF1, B3GNT5, NPAS2, LMNB1, LIG4, LMLN, LTBP2, HS3ST2, ZNF609, TRAPPC9, CCDC112, JAG2, LRP4, DNAJC15, TCOF1, SCN4A, WWC3, SOS2, UNC5D, HTT, ASAP2, WWOX, SRGAP1, KIF16B, FXR2, AFF1, TNS4, EMID1, ANKRD44, CTDP1, HDAC10, RABGAP1L, MAP2K4, ADSL, XPO1, CDC123, NFASC, DDX46, DKK3, FANCA, SPAG1, LUC7L, HHIPL2, SALL4, CHCHD3, LHPP, KHDRBS2, MEX3D, ZNF235, MYLK, CLCN5, NT5DC3, CLCN6, LGALS9, SLC6A8, TMEM185A, ZNHIT6, ATP8A1, SYP, SYNGAP1, GALNS, RBBP8, FHL3, CPSF7, GOLIM4, CNDP2, IMPG1, NLRX1, DACT2, GSK3B, A1CF, EME2, UHMK1, F10, PTCH1, SHROOM2, CHD7, LTA, MAP2K6, CORIN, VPS53, SUSD6, FAM234B, TAF4, SPOCK3, CHD2, ROBO1, USP13, SAP18, CACNA1A, DTNBP1, AKT2, PARVG, NCOA1, NME3, CMYA5, FRMD4A, JAKMIP3, CBY3, CIPC, VAV2, RBPMS, PTPN2, ACTRT2, PNPLA6, WFDC8, CAMKK2, KCNN2, AGPS, ZBTB48, MCM2, IL1R2, CSMD1, PRKG2, TMC5, SLC17A5, RAB3GAP1, TACC2, SYCP2L, TRPC5, PTGES2, TBC1D22A, ZNF215, CABLES1, PSMC3, PAIP1, NECTIN3, RIC3, TMEM129, MRAP2, EVA1C, ITGA8, REV3L, HHAT, CREBBP, RNF17, PDE6A, ARHGAP26

Column: elife-23670-fig5-data1.xlsx-DMRs_Natur-IVF_vs_In_vivo-Feature
Genes (1100): CNTLN, CELF2, CDYL, GPC4, KYAT1, ZBED11, ZDHHC20, DCAF13, MUSK, DPF3, SALL1, AMMECR1, MTHFR, ATRN, GNAL, PPP2R2B, FILIP1, G6PD, DLGAP2, TNS4, NCOR1, CDH24, ZMYND11, GRID1, TSEN2, PDIK1L, FERMT1, TSPAN4, BIRC6, SEC14L1, CLCN6, ASXL1, POP1, MCU, ABCA7, TBC1D22A, HDAC4, TTC4, B4GALT5, AHNAK, SLC36A1, WWOX, FAT1, ESYT2, TTC22, GSG1L, RAB23, VSNL1, EFHC1, ARMC6, MTHFD1L, FAM13C, FBN3, TAGAP, SLCO3A1, POU2F3, COL5A1, ADAMTS2, CADM2, GSS, ZSCAN4, AP3S2, PRDM5, ELL2, COL14A1, SPATA13, CSMD2, MRPS31, SARDH, SLC35E2B, MYO1E, MYO10, ANKRD17, PRNP, LRTM2, ABL1, AP2S1, UFL1, ARID5B, MAP6, PRELID1, SGMS2, MYO18B, BOD1L1, USP6NL, ZNRF4, CUX1, WASF3, AGO2, BMP6, NBEAL1, HBB, RSAD1, DTNA, NUDCD3, CLCN4, CACNB1, SLC4A2, ZMYND8, PDIA4, ALMS1, EVI5, CNTNAP5, PAX2, MICU1, GAB2, TTC38, NF1, NINL, FBXO5, PAX5, KNG1, DLEU7, EPB41, TSPAN5, FXR2, PDGFD, KCNK7, SERGEF, GK2, GMDS, SHROOM2, SLC9C2, ADAM23, KIAA0825, TM6SF1, TCF15, MACROD1, ATP5PO, BLTP3B, DHX8, HP, CACFD1, NOX4, PHYHIP, SLC66A1, COPS9, CACNA1A, B3GLCT, TNS1, PISD, AGAP3, SNX32, CDK11A, PLG, ANGPT4, ZNF274, ATP6V0A4, ZKSCAN1, ITIH5, CYP7B1, PIP4K2A, PDE6C, DOCK9, EHBP1, LAMP2, MOK, AACS, MGMT, MIOS, CCNF, RHBDL2, DIAPH1, TRIM8, PLEKHM1, INTS4, GRAMD1B, PPP1R14C, RPL13A, GHR, DOK7, RNF11, MPP3, DENND2B, GK5, RBBP5, KCNT1, DOP1B, ERBB3, BAHCC1, TCIRG1, GALNT16, SCN8A, PACSIN2, TSPEAR, DCX, ARFGEF1, ADGRE1, ADARB2, SP110, ASB2, EHD1, DCAF15, XAB2, GTF2B, EXTL3, ANKRD45, SLC44A5, TMEM125, KCNJ3, SLC6A4, RNF32, SHROOM3, FBXO3, SLC13A4, JPH1, ERCC8, PRSS35, KLHDC4, PPP1R3B, RRP8, ZC3H8, TUBGCP2, TCF7L2, RAB9A, ATE1, SRGAP2, ABCC2, RRP15, ZNF250, DYNLT1, JAKMIP3, FBXL17, ELAC2, KREMEN1, AP2A2, CHID1, TCERG1, STARD8, WDR33, TCF7, POU2F1, GPC3, SLAIN2, TSPAN9, GRTP1, PKDREJ, WSB1, ATP1A4, TTC28, LAMC1, KHDRBS3, FRMD4A, ABTB3, TMPRSS4, TYSND1, RPTOR, SCAMP3, PLXNA2, NDUFV1, NR2F6, CFAP46, MRTFA, CHD3, KIAA1217, AXIN1, EIF2AK3, PTPRU, RASA3, MACROH2A1, INPP4A, NPAS1, SLC9D1, PARP10, IL9R, RPRD2, MNDA, VPS28, TDRD9, TEX2, CARM1, GAD2, PIGQ, SDK1, SMARCD1, USP7, IMPG1, SUFU, SLC6A19, PLA2G1B, PSMC3, RABEPK, MARCHF10, ASPH, MSR1, STC2, STAU2, SYT1, ENPEP, SRPX2, PTH2R, VSTM2B, BCAR3, SELENOT, INO80C, AKT3, PDGFRB, GABRA5, ODAD2, SART3, COQ10B, CDC14A, CEPT1, PPAT, LSAMP, GOLGB1, TNFSF9, CAMKMT, AVL9, BTBD9, KATNAL1, TNFRSF19, ANKRD27, UBAC2, ATF6, SLC25A26, DLK1, PDZD8, TRUB2, UBE2V1, CC2D2A, WSCD1, PGM5, SPECC1L, ITGAL, SRGAP1, SLC5A1, LGR6, UMODL1, UTP20, DIS3L2, GRIA4, MOBP, TMTC1, RIPK4, VPS13D, SLC12A7, MDFI, TBCD, UXS1, BARD1, PDLIM5, ECE2, CDKN3, NRXN2, CIAO3, ZFYVE26, STK26, RC3H1, UROC1, COL19A1, CHAF1A, FAM193A, ZFHX3, ACER3, SAMD4A, GFRAL, MYO5C, RPS6KA1, TACO1, MYBL2, LHFPL2, ABTB2, PAIP1, KCNK2, MDH2, CNMD, CDH22, RCOR1, LNX1, REV3L, FBXO10, TRPC4, LAMC3, SLC6A8, SUSD1, PIGL, TAF3, UNC13D, NR2C2, OR51L1, ENTPD8, PPP1R3F, EHD4, VPS13C, DDX4, MID1, URGCP, DEFB115, EIPR1, VAV2, SLCO6A1, GRM3, MIPEP, STS, BTF3L4, CRTC2, KCTD5, SORL1, TMED8, LIG4, GRK4, MAFF, ART5, TMEM8B, VIPR2, PDCL, CHL1, ABR, TGM2, MTMR1, SCAF8, PRRC2B, GSK3B, DENND10, PARD3B, DNAH3, ITGA11, RADIL, HHAT, ZNF280D, VAMP4, ADAMTS12, DYNC1I1, SULT1B1, RBM17, MEGF11, HDAC9, KCNT2, ATG3, CDC42BPG, KLF13, ADORA3, ZC3H3, CEP162, INPP5A, GPR37L1, CORIN, EIF4H, ZNF827, EPHA2, ZW10, ZC3H12C, FARP1, PRRX2, TCTN1, NFYC, DPP6, ESRRG, VANGL1, MFF, ALDH3B2, CCDC57, GTF2H1, CRELD2, HSF2BP, HSD17B11, SBF2, ACBD6, EPC1, KLHL14, MIP, POC1B, DNER, ANKRD42, TRIM43, DLG2, CYP2W1, SHISAL1, PHF12, GBX1, SNTN, CTNND2, LOXHD1, ANKRD29, ACTL6B, PRP4K, PEX1, CRIM1, PTGES, PRKCA, FGF12, PYGO1, TCOF1, PHF20L1, PEBP4, RFWD3, NRIP2, ERI3, PPARA, MAFK, SPOCD1, GALNT2, LARP7, WWP1, PRMT8, IBTK, VDR, BNC2, TUBE1, DLG1, KALRN, NSUN7, DSP, MAP3K8, ZNF200, HEXB, AFF2, STRN, CACNG7, CCNK, PROX2, SLC41A1, CNGB1, CHERP, ADAT1, ITGBL1, RUNX1, POGZ, FOXP4, TSEN15, PRKG2, FAM53B, CELF5, TTC7B, DUSP1, RAB11B, BSPH1, GRB10, HELB, PDZD2, TTC29, KIF1A, ABHD2, GLI2, LETM1, C2CD3, NOS1, ORC5, DIAPH2, ELOVL6, DKC1, SLC5A10, STAG1, BRD3, ABLIM1, RPRD1A, GET4, TSPOAP1, FBLN5, CPE, TMEM231, MTBP, ZFP3, TRPC5, COL6A5, SUMO2, COPS4, SND1, SALL4, MKI67, SHQ1, GLTP, RMI2, TSLIG3B, CADPS2, GGA2, CPT1A, IGLON5, PIK3AP1, ZNF608, IGHMBP2, TECPR2, RRBP1, PARK7, AMZ1, NOTCH4, ARHGEF11, ITGAD, AZI2, TANC2, GABPB2, VWF, MAST2, RASGRF2, FBXW4, PRKCQ, HECW2, MEGF10, BCCIP, SLC16A12, MAPRE3, LIPC, OLFM3, ARMCX6, TRPM2, KIF13B, UVRAG, OCIAD1, RAB14, CDCA5, CCDC9, SHOX, ANK3, FAM135B, SNX19, DGKZ, MTM1, ATP2C2, IFT122, ZNF317, GINS2, LARP4B, PROX1, SPAG6, NTS, FANK1, KIF16B, CCDC13, PRKN, GALNTL5, MTAP, TCF3, CACNA1C, RPSA, ZNF180, ADAD1, AKAP14, COMMD10, CDH23, RFC3, MS4A5, ULK4, DDAH1, BTRC, NRP1, PTPN13, GSDMA, IKZF3, SDK2, KLF7, POFUT2, MAGT1, LMNTD1, NEK6, AGPAT4, ARFGAP3, OFD1, SH3BP2, TACC2, OTUB2, RIC3, COL13A1, ELOVL7, ZCCHC14, GPD1, INTU, ERGIC1, EFHD2, RBPMS, PLEKHM2, EXOC2, RUFY2, ADORA1, ZMYM4, JARID2, ANKRD44, LRRC34, INSC, MYCBP2, NCOA7, GTF2F1, KCNQ5, ZNHIT6, CCDC180, UQCR10, TSPAN11, NAT10, VEGFD, LYN, MYH7B, NHSL1, ORC2, PDK3, RAB11FIP4, NARS2, ACTR5, CDC5L, RAPGEF1, PCCB, SLC15A3, HEG1, CZIB, CADM1, CNDP2, BDNF, IFT140, MYL9, DOCK5, ZBTB39, THSD1, GLDN, SLC35H1, EXT1, NCK1, PPP1R16B, MRPS6, LMNA, STK33, TGFBR3, TRRAP, ZNF646, TLE4, CSNK1A1, WDFY3, ETV6, WIPI2, WLS, GAA, FAM184B, TPTE2, PPP1R7, DEPTOR, PTPRB, RPL3, SDCBP2, EXPH5, TAF4, EYA2, SLC17A5, MPO, WDR72, FOLH1, SLC25A24, ATP1A1, MEF2D, JAG1, MAP3K1, FMNL2, TRAPPC9, SIM1, KIFAP3, RPAP1, MAPK10, PLXNC1, GPR137B, CTNND1, ZBTB44, TRIM47, LCLAT1, ATXN2, TASOR2, NPRL3, AGAP1, PGAM2, ZNF202, NET1, DRC3, ATP1B1, CACNA1F, PRKCZ, SPATC1L, IDE, SLC41A2, CREBBP, AP2A1, TBC1D25, REPS2, SRPK3, RPS6KA2, TP63, FBXO38, RIPK1, PHKA2, DMD, OLFM1, CHCHD3, ABLIM3, NPSR1, NFATC2, CERT1, TUBGCP6, NTM, BTNL9, SEMA5B, MYPN, FZD9, CCT4, BLOC1S5, COLGALT2, LMNB2, CCDC158, PPP2R1A, COL4A2, TGFB2, TOX3, PCBP3, SLC22A6, PRDM8, ST6GALNAC1, NGEF, CHRNA10, TNPO2, CTIF, ZNF598, CTNNA2, ESF1, ITGAV, MYBPC2, CAPRIN1, FARP2, PHETA1, MPP1, DYRK1A, SLBP, PRKG1, GSX1, TMEM87A, UBASH3B, SHTN1, TLR7, DBNDD1, ARID1B, HMGXB3, SLC22A8, GALNT9, TENM4, USP4, PTPN21, NUDT2, CEMIP, NFASC, KLF3, ATOSA, KYAT3, PLD5, LIMCH1, SLC22A23, FUT8, SEMA5A, GARIN2, ACACB, DSCAML1, F2, PARD6G, GNPDA1, SAG, KIDINS220, USP11, WDR20, SLC10A7, ASH1L, MBTPS1, CEP170B, CREB3L2, IQCJ-SCHIP1, APP, ACAT1, VAMP5, PDGFA, LUC7L, DYNC2H1, GZMA, LDLRAD1, PAPOLA, KIF26B, GBP6, CACNA1E, NSMAF, ASB13, PTPN12, NEDD4L, SLC39A11, USP19, STARD7, TRIM14, DCT, CCDC88C, FNDC1, FBXO9, PCYOX1L, IRF2, CLPB, UBE2G2, EXOC6, TMEM9B, NPTX2, STIM1, DDX31, WARS1, SENP7, IFT43, PITPNC1, HAT1, PCIF1, ORC4, GATA3, CEP43, PAPPA, CLSTN1, PCLO, SH2B2, CRPPA, AIP, GLCE, ADK, NDFIP2, COPZ2, FAM3D, TPCN2, KIF25, FUT4, FRAS1, FLT4, RAD54B, DGKH, MID2, ISLR, SPAST, PSMD4, PRKX, MOB3A, POLR2D, LDLRAD4, TCERG1L, TAOK3, DIP2B, CDC42BPB, ZNF410, TUT7, DDX46, TUBA8, PIP4P2, TRIM69, IRAG1, KRT72, CHSY3, MAGI3, KNDC1, SMAP1, ARAP1, MAML3, CRISPLD2, OGT, PLPP3, CDC73, TMEM163, SNX25, TDRD7, NUP214, JPH3, UNC45A, WDPCP, AARS2, CARS1, RANBP17, TNS3, STT3B, MLH1, CHTOP, ROBO1, SLC45A3, SLC8A3, CALD1, GCOM1, AFAP1L1, NPC1, ADARB1, ANKRD12, FBXL4, ALDH5A1, TBX4, NGLY1, CCDC85A, GRM4, OGFOD3, TRAF2, ABCA4, BMPR2, AARS1, GSE1, PARP1, PAPLN, IFT56, CABIN1, TMEM217, ENOX1, SLC13A5, VIT, ALG14, SGPP1, TOMM70, PRUNE2, EDC3, PPIP5K1, BAIAP2, ACTN4, TBC1D7, TFEB, CEP290, PLCH1, ADAMTSL3, CLDN10, NSDHL, STXBP1, TRAPPC12, SULF2, MBOAT1, KRT1, PPP1R12B, RALGPS2, DUSP14, WWC3, ANOS1, SYT7, CHRDL1, HOGA1, PLAUR, IVD, PDE10A, NUP210, BRAT1, CLIP2, HCFC1, SIRT1, ANTXR2, PTK7, EZH2, HTT, FAM3C, AGBL3, PAQR5, ASAP2, CEP104, TLE1, PAX6, ACLY, LRRD1, SCUBE1, ZNF609, CHST15, PRDM16, RDX, RREB1, HMGA2, FARS2, ANKRD13C, PPP2R5C, CCR9, VCAN, HS3ST2, AKAP17A, MTUS2, PROSER2, CD6, MLX, CCDC191, CCNY, SLC35A2, FOXK1, METAP2, RAB3GAP1, SLC45A4, ECHDC3, PDGFC, GPD1L, ATF7IP2, MED13, BRD4, EIF4E, SLIT1, RAB27A, GNAS, PTPRM, ZNF671, SLC12A8, MYT1L, CHMP1A, PLCXD2, CARMIL1, SLC37A1, ARHGEF10L, NUAK2, EPHA8, PARM1, MACF1, TUBGCP3, CAPZB, ZZZ3, EPS8L3, KIRREL3, SPPL3, BBS7, ABI3, GTSE1, UROS, MLXIP, CENPF, HR, VPS9D1
